Source: Rummagene, which extracts columns of genes from supplementary tables. Genes are given as human symbols even where the study used another organism, and not in the table's order.

Genes (11): FAU, RPS26, HTR1E, RPS20, RPS28, RPS23, RPS24, RPS25, RPS27, RPS29, RPS21
Column: JGS-73-930-s001.pdf-4-Unnamed_0

Paper: PMC11907761
